Paper: PMC12692994
Source: Rummagene, which extracts columns of genes from supplementary tables. Genes are given as human symbols even where the study used another organism, and not in the table's order.

Column: PD-45-1816-s001.docx-0-Marker
Genes (8): IL7R, CXCR3, CD8A, SELL, CCR7, CD4, CXCR5, CCR6
